Gene lists read by software from the paper's tables and supplementary files (Rummagene). Names were converted to human gene symbols, whatever the organism studied; row order is not kept.

Genes (24): ADIPOQ AGT CIDEA CPT1B DPT ELOVL3 FABP4 GPBAR1 HOXC9 LEP LHX8 MEOX2 MT-CO1 MT-CO2 NRIP1 PANK3 PRDM16 RARRES2 TBP TPK1 UCP1 UCP2 UCP3 ZIC1
Column: fendo-02-00087.nxml--Gene
Caption: sequences, designed using Primer Express software (Applied Biosystems, Courtaboeuf, France), are listed in Table **1**  Sequence of primers used for gene expression analysisUCP1UCP2UCP3PPARγPGC-1αPGC-1βPRDM16CIDEACPT1BELOVL3AGTMEOX2ZIC1LHX8CtBP1CtBP2NRIP1LXRGPBAR1DiO2COX1COX2PTGiSPTGiRTPK1FABP4ADIPOQRARRES2PANK3HOXC9DPTLEPGli1Myf5TBP

Paper: PMC3356055
